Paper: PMC13815969
Source: Rummagene, which extracts columns of genes from supplementary tables. Genes are given as human symbols even where the study used another organism, and not in the table's order.

Column: v1.xml-Table_2-Gene
Genes (23): DHCR24, USF1, APOC3, ABCG5, PCSK9, LMF1, LIPA, APOC2, GCKR, SORT1, LDLRAP1, LIPC, GK, APOE, LPL, DHCR7, NPC1L1, APOA5, GPIHBP1, GPD1, CYP27A1, ABCG8, STAP1
